Paper: PMC12441624
Source: Rummagene, which extracts columns of genes from supplementary tables. Genes are given as human symbols even where the study used another organism, and not in the table's order.

Column: mmc4.docx-1-Primary_Antibody
Genes (7): AKT1, BAG3, JAG1, NOTCH1, GAPDH, VCL, TAGLN

Column: mmc6.docx-0-Supplementary_Table_S4_Prioritization_of_miR-129-1-3p_targets_based_on_their_involvement_in_fibrotic_processes_in_skin_and_extra-cutaneous_tissues
Genes (17): DGKI, BAG3, BDKRB2, PDCD2, PPM1D, MCU, WEE1, KL, BZW1, GRIN2D, SOX4, SAE1, WWP1, MEMO1, PPP6C, FER, RUNX2
